Paper: PMC7052373 (part 6 of 6)
Gene lists read by software from the paper's tables and supplementary files (Rummagene). Names were converted to human gene symbols, whatever the organism studied; row order is not kept.

Column: Table_3.xlsx-down_5-8F-DDP_vs_5-8F-Unnamed_1
Caption: their classiﬁcation and chromosome distribution ( Figure 2C ). Compared with the 5-8F cells, **3**  Click here for additional data file
Genes (1871): WNT11, RAB26, ZNF18, CSDE1, DTWD2, REEP6, NR2F6, SMN1, ARG2, POLR1H, KIF2A, IDI1, PPAT, CRYBG2, PCMT1, LMO7, OBI1, FAM156A, CARNMT1, ODF2L, MPZL3, YTHDC2, PFDN6, PPIG, FECH, CREG1, IFRD1, EVL, PHF23, THOC2, TRIB1, DSEL, NEURL1, ORAI3, ATP6V1C1, METTL26, KMT2E, GNB4, HBA2, ATOSA, RPL32, GLMN, SLC25A17, SPAG7, NCK1, EIF2D, TRAPPC11, MAP3K7, DHCR7, EIF2A, USPL1, AMER1, AHI1, CAMKK1, HEATR1, POLDIP3, NPM1, MT-ATP6, MYH10, CTNS, MVK, GOLGA8A, EPPK1, RNF125, GJA1, PCBP2, TJAP1, DRC4, SQLE, CAV2, TATDN1, FOCAD, DDX59, TMEM256, ETS2, PDGFRB, SLC25A29, SIAH2, CLDN7, RO60, HRK, PCOLCE2, XPR1, PPP3CB, LUC7L3, ECHDC1, PCSK1, ZIC5, ZNF23, ABCE1, ADSL, IPO7, PIM2, MAMDC4, MSH5, PDHX, SSH3, PAPOLA, EXOC6, SDHB, AMACR, CNFN, CNBD2, ARHGEF1, MYO1E, CLMP, HOXC5, TRPV2, ARL17B, RABGGTB, PHPT1, SNRNP48, DNAJB11, SOS2, UCKL1, KLF9, EIF1AX, MRPS15, PRPF18, ULK4, MTHFD2, IMMT, EFNA5, TXNDC17, RPS6KA2, MT-CO2, HTATSF1, OSBPL1A, LRRC1, DIDO1, LDLR, MAPK1, PTPRK, CFAP263, SCD, MAP6D1, ELAPOR2, UBE2V2, TENM3, TNFSF10, ACLY, BAZ1A, RUMY3, ACIN1, JADE2, TOMM5, MMAB, HEY1, PRPF8, DDI2, GK5, LTBP4, PLIN4, TXLNG, UBE2I, ACTC1, MTRF1, FEM1B, ALDOA, PDSS2, PLK1, CCDC117, TTC39C, MRPS25, RAC1, SCHIP1, TJP3, SEMA3B, LARP1B, DELE1, SLC3A2, MAFA, MUC5B, GOLPH3L, SNRPA, CEBPD, ZBED4, HRH1, TMEM53, RAD17, MKNK2, PTBP2, PRMT3, MIER1, CCDC28B, CPSF2, ZC3HC1, LMO1, DMD, MAT2B, STARD4, FOS, DDHD1, CREBZF, HPS3, ATP9A, NDUFS5, PEMT, FUNDC1, ARV1, NQO2, TIMM21, DDT, SREBF2, SAYSD1, TRIM29, CEBPB, HLCS, SPG21, SCARA5, AR, ANXA9, PRTN3, MT-ND6, OTUD6B, HNRNPDL, HLTF, KCTD3, PRRC2C, RUMY1, JMY, PACSIN3, CDKN2A, TANGO6, NSA2, CKMT1B, TIMM44, DZIP1, SNRPD3, MARCKSL1, MRPS22, KYAT3, SPOP, LRG1, KGD4, FOXC1, MRM3, CNST, LTB4R, ZBTB35, NARS2, GPALPP1, CLASP2, TMEM190, FBN2, GAGE12G, CENPH, PDCD4, SERPINF2, ARL14, PIGP, MTFR1, FABP3, KIF13A, ME1, TRAF4, SLC25A33, SLC4A7, RLIM, SOHLH2, PLXNB2, DEPDC7, ARHGEF12, KRAS, GPATCH2, ZNF770, PCCA, CHCHD10, KLK6, TAB1, TTYH2, TBC1D25, ATP1B3, BMP5, VLDLR, PANK3, BCAS2, CHORDC1, PER1, ZNF580, CHRD, TMPRSS3, PANK1, RPL23A, RRAGB, MT-CO1, RPA1, UXT, MMP13, NPIPB5, GPCPD1, WWP1, IARS1, DTL, PLOD2, ZNF684, CDKN1C, NFRKB, GRK3, TSEN2, GUCA1B, PHTF1, EPM2AIP1, UPK3B, NARS1, SMARCB1, TRIM59, CPS1, TMEM222, INHBB, E2F6, PBRM1, UCHL3, SLC41A3, MLH3, CSF1R, MRPS9, NDUFS7, CCNL1, MT-ND4, COPRS, GEMIN2, IP6K2, NAB2, PA2G4, PUSL1, NUMB, GSTT2B, CCR1, CD276, CEP295, GCAT, PTGS1, ACTL8, TDG, GFOD1, PATJ, RPS6KA3, TCEAL4, EXOSC8, DYNLL1, FOLR1, ELP2, MRPS35, TNFRSF18, CXXC5, NEK2, SLC39A6, AMMECR1, SAFB, ATF7IP, CABIN1, EIF3L, DDN, RCN2, ZSCAN25, MID1IP1, TIMM17A, SUB1, NDUFAF7, PNISR, DAP3, ATP5F1C, DEAF1, TCAIM, DNHD1, SYT15, FAIM, MDM2, TFAP2A, ATXN2, LY6D, TAF2, COA4, SSBP3, CARMIL1, EIF4G2, LAMTOR1, USP13, SERPINB3, UBE2G1, DHX36, ADAMTSL5, DNMT3B, USP24, PEX11G, PSAT1, INTS8, NAF1, TFB2M, SERPINB4, SLC12A5, LAPTM4B, ARMCX5, PSMG1, NUP210, UPF3B, H2AC12, NPIPB4, NUDT12, DHCR24, PNN, RBM26, NCOA7, TPM2, TNNC1, RIMOC1, C4A, LARP1, LPCAT3, COMMD8, CCDC71, CANT1, TNF, ARHGAP11A, WARS2, RSU1, SLPI, HSPH1, IFT43, ISYNA1, PPIL2, RBM8A, EPB41L4A, CHCHD4, DBP, KRABD3, AGT, SYNGR1, SMIM2, RB1CC1, TDRD3, KXD1, CENPV, EML2, CTNND1, PRSS23, GMPS, CARMIL2, FDFT1, AIMP1, PRXL2A, RBL2, SPRYD3, TAF15, NDUFB11, CDK12, CFDP1, COL9A3, LY6G5B, SMIM10, GTF2H3, USP28, PTPRR, DDX19B, EBP, GAGE13, GTF2A1, INSIG1, MSL2, SNCG, RTN4IP1, TMEM52B, RANBP1, TARDBP, LTV1, ZFC3H1, SGPP1, GLRX, MAPK4, CTH, ZNG1F, INTS13, LUM, CBX5, ALKBH7, KSR1, OXSR1, ADGRL1, PLXNB1, USP3, UBE2B, TIGD2, PDE7A, COL7A1, ZNF121, RPL7L1, PCSK9, ACADVL, AQP3, RCC1, FAM13A, ANKRD18B, SELENOO, THNSL1, RPL35A, PEBP1, PARVB, L2HGDH, SLC22A4, RANGRF, LPAR5, ATRX, RNF167, CMC2, ZRANB2, PDE3B, ADD3, RPL28, HECTD2, RPS24, DNAJC2, THUMPD1, KIAA1671, MAP7, SLC19A2, YES1, CTR9, SLC26A6, SMARCC1, RPS27L, RSL24D1, AKR1B15, RBBP8, HOGA1, MSH6, TASOR, ATF1, COX5A, RLF, RPP40, HSD17B10, RSL1D1, SREK1, OLR1, DNAJC21, CHKA, NDUFV2, AKT3, CEP131, PDHB, MAP1LC3B, PRR14L, SESN1, MROH1, FBXL20, CD44, TMEM161B, RIOK1, KLHL8, OSMR, SLC39A10, HAUS2, FRA10AC1, NAGA, VAMP2, KLHL7, PEX5, TEX30, AUNIP, OMA1, RPL27A, RBM25, ARFGAP2, TACC2, C4BPB, ZNF286A, FAM117B, JKAMP, DPYD, SLC23A1, GNPNAT1, PHGDH, CDH3, ANXA6, FAM241A, ETFDH, QPRT, RAB11FIP4, MCCC2, ERGIC3, STAT5B, SERBP1, IDH1, MYCBP2, TAP2, PSIP1, PDCD5, SIRT3, PDHA1, PRSS56, STK32C, NIPA2, PPP3CC, NDUFAF2, RAB30, POLD2, KLHL30, PILRB, NAP1L1, NPIPB3, NIPSNAP1, DSP, ECE2, ZNF165, TYW1, ALPP, GTPBP2, GSE1, ABHD3, TEX36, PTER, TMEM52, RPS3, PYROXD1, BRIX1, LCORL, VAV2, ARHGAP8, HECTD4, SPARC, NDUFC2, SDR39U1, MARF1, BHLHE40, RRP15, AKR1B10, RBBP4, KMT5C, CPNE7, GPBP1, UBE2E2, MISP, ARHGEF7, GMEB1, NDUFB5, RGS16, OVGP1, ADM2, CCNG2, TBK1, ZCRB1, UBXN7, TMEM209, MMRN2, SS18L1, SLC16A5, SLC6A9, FAM120C, RNF185, RASGEF1A, SCARB1, AHCTF1, ACTL6A, CSPG4, MED11, OXSM, SACK1B, HIKESHI, LRCH4, HNRNPA1, CCT8, PIEZO1, HEATR5A, B3GNT5, RPL7, DDX55, CRELD2, NBDY, ULK1, SH2D3A, CREB3L3, GNAQ, PKP3, CUL4A, USP48, CREG2, LBHD1, FAM120A, SNW1, GUF1, TRIM24, ANKRD13C, MRPL20, MROH6, BRD1, RPUSD4, CD70, MRPS16, DUSP14, CUX1, GSTA4, DENND5B, INPP5J, VWA8, KDM6B, NCOR2, IPMK, RBMXL1, LRPPRC, TAF5L, GAGE12J, FGFR4, PPP3CA, SUGT1, MAK16, TNRC6B, ATP5IF1, NVL, STIMATE, RCOR2, GAL, AIG1, UIMC1, IL21R, CHD3, GPATCH4, GAGE2E, SEPTIN6, CFD, WDR4, ETFB, NUDT3, SUCLA2, SLC43A2, RPL17, EIF2S2, RHEB, NCOR1, SETD6, ID3, LPIN1, GTF2A2, KNTC1, STXBP3, RAF1, HSPA9, TGM1, GPKOW, ANXA8L1, PIAS1, PSME3IP1, CCNA1, IFI30, STOM, SNAI1, MUC13, ZBTB10, C1RL, LIG3, SOX18, RAD50, CAMSAP2, NGEF, TAOK3, LIG4, RGPD2, RPL22, NUDT5, CFAP97, SETD7, FAM81A, MTPAP, NFE2, EMG1, ZNF124, NEU1, PTBP1, DYRK1A, METTL23, DUSP9, CRYZL1, P2RY11, MYLK3, C22orf39, REEP5, MKKS, FAM78A, CCAR1, VGLL4, FBXO44, RAPGEFL1, GCFC2, EBPL, STRAP, ANKRD18A, POLRMT, XPOT, NLRX1, TENT5B, LSS, TOMM20, DLAT, HSD11B2, ITGB3BP, ANKRD13B, RAPGEF6, OTUD5, BUD23, EIF5A, CDA, TGFBR3, PORCN, SAMD11, ALG3, MAP1LC3C, CEP44, ZSCAN31, STT3B, NCOA4, HDHD5, A2M, SPTBN2, FAR1, ZCCHC10, ACAD10, PRMT1, DEPDC5, DMAC2L, MED31, ZCCHC7, TMEM154, PTPA, CFL2, ARAF, GMDS, TMEM230, WDR90, TAF1D, NOTUM, SERP1, ELOVL5, GLP2R, FGR, POLR1F, EEF1E1, AK2, TUBB4A, MIA3, ABCB7, AMN1, MTERF3, ETNK1, GID8, KIF3A, GAGE2A, CLUH, SGSM2, PPP1CA, ATP5MK, NDUFS4, CYSTM1, FAM8A1, PHF14, WNT6, A4GALT, ARFGEF2, HACL1, TBPL1, GOPC, FGFR3, NFS1, KLHL4, TRIB3, UBE2K, GLMP, IPO5, C1orf159, TTF2, FASTKD1, ATP5PB, PHB1, EARS2, BLTP3A, MRM2, PPP2R5A, DNAJC19, DEK, FGFBP1, SSR1, LTAP1, WRN, PTPN13, CIBAR1, GCSH, MRPS18C, MTX3, CSDC2, USP9X, TMEM167A, TMEM69, MINDY1, ZNF552, SELENBP1, ZNF76, VAV3, SNRPC, BCAT1, GPC2, CNOT2, RCOR1, DLD, SET, ZFAND6, SLC46A1, PRTG, ASS1, PGM3, IMMP2L, C1QTNF1, HDAC8, AEBP2, FKBP5, LYRM7, SUPV3L1, METTL4, ECH1, KIAA1143, OARD1, ANKRD9, MRGPRF, JAK3, HS2ST1, RUMY2, CEACAM19, DARS2, COQ3, TTC14, NDUFB1, THEM4, TOP2B, UBE4B, ERI3, GPHN, GDPD1, FBXO2, ARB2A, UQCRB, ETFRF1, RANBP9, DEFB1, MMUT, FAM174A, CAAP1, FAM20B, AKAP17A, FBXO6, AAAS, THOC1, TCFL5, ALPI, MACROH2A1, NRDC, FOXO4, PPP2R5C, RRP1, CA9, MGST1, PAX9, CCNH, SPTSSA, BMP6, OSGIN2, GPI, MB, BRD9, MSRB3, HOMER1, C19orf44, KLHL24, CYP51A1, TOB1, DOT1L, WDR27, SREK1IP1, PLA2G3, SRSF9, ZC3H7A, MRPL23, TRIM32, NFATC3, BRWD3, ST6GALNAC1, PLD1, STRBP, MT-ATP8, WDR6, ENOSF1, IL1RAP, YBEY, SLC7A5, PPARG, MCC, SLC25A32, DIO2, GRB7, DMPK, PAWR, HS6ST2, ST14, TNFSF9, TRERF1, EIF2B5, CD151, ATR, TSLIG3B, UBE2E1, RPS6, TMEM41B, ENAH, PGGHG, LLGL2, DUSP3, PPP1R15B, RPS9, CDKN2C, DNPH1, CCSER2, HOXC9, XPNPEP3, DNAJC6, RAB20, DDX17, DDTL, NKAP, WBP4, IQSEC2, S100PBP, SUSD2, MBD4, SLC11A2, STXBP1, DDIT4, MIX23, KCTD12, MED1, HMGN2, HK2, CMTM8, EPB41, ASH1L, HSD17B12, L3MBTL1, TPMT, DDOST, GDPD3, RPRD2, ST13, TUBGCP3, BROX, SKIC2, ATXN3, CCS, ACSL4, CMSS1, RPL15, ARHGEF16, KDM1A, ACAT2, MT-ND5, KIZ, SLC4A11, EMSY, CHRNA9, SGO1, ALPG, PYM1, CAND1, EPB41L5, CCDC169, CCDC61, ORMDL3, OTUD4, TRMT13, SLC6A15, RILP, FLYWCH2, SMAD4, PIP5K1A, GABARAP, EIF5B, LRFN4, HORMAD1, ZNF419, ADISSP, KIAA0586, MRPL47, RHOV, C1orf198, RAB12, AGAP1, MMP17, ABI2, PAFAH1B1, EIF1, RPUSD2, MRPL42, INSL4, NDUFA7, DIMT1, UQCR10, BTG2, KRT17, TSFM, SERPINB6, UBP1, MARK3, PLAAT3, SYNRG, TPP2, SSB, COX7B, MICB, PGGT1B, SUPT3H, NASP, THOC7, LMTK3, TEAD2, ZHX1, ADIPOR2, S100P, ACTR3B, TOMM34, SENP6, UBTD2, C11orf86, RSPH4A, LRP8, PRDM15, PLCE1, ESPN, PABPC1L, RHOBTB3, STIL, RHBDD3, HSDL2, MT-ND1, C17orf58, ELF3, SMC1A, POLR2G, LRP6, BCAR1, ERO1A, CDS1, GRTP1, NDUFV1, TLCD1, YTHDF2, PIBF1, CTSD, PHB2, RPL6, ORC3, INPP5K, RNPC3, UBL3, DACT2, TMED8, TRMT11, ZBED3, GTF3C6, SAP18, DEPTOR, ATPAF1, SCAF11, MTUS1, CCNJ, HSP90B1, ARGLU1, MRPS12, BCL6, NPIPB15, LARP7, USP21, NCBP2AS2, DUSP16, IDH2, AHR, EIF4A2, NDC1, TENT5C, MGAT1, STON2, PSME4, GPR20, HPS4, TAMM41, SMIM1, UBE2O, NEK8, RUMY4, FXR1, METAP2, SHOC1, ZDHHC17, UST, SLC16A10, PAK1IP1, USP25, KYNU, PARK7, GTF2H2C, TRMT10C, FCHO2, SCCPDH, VRK2, EPS15, ERCC4, CBLB, ABCC4, SENP5, GOLGA4, LARP4, ZBED5, LENG8, RBBP7, GTF2H2, PRKRA, PTGR2, RTN4R, GAGE1, PADI1, MTMR9, PEX11A, TCIM, RAB17, DSTN, MARVELD2, TSR1, SBF2, RASSF5, CCSAP, GAGE2B, MT-ND2, DPPA2, MRPS28, CSTF3, MZT1, USP15, CORO1C, GJB5, TMEM160, SSBP1, MISO1, S100A9, COL1A1, MTHFD1, ACOT8, NDUFAF3, XTBD1, TUT4, KLHL17, HNRNPH3, PDZD7, TOP6BL, GNPDA1, COMT, PRELID3B, CASP14, C4B, DUSP2, ZSCAN2, WDR89, TOLLIP, MAP3K6, SAMD4B, HMOX1, MAPK12, S100A4, FOXA1, KIF21A, USH1C, PUS7, NME1, SKP2, PPAN-P2RY11, SYT12, PRORP, TTLL12, CAMTA1, TREX2, ZNF211, ICE2, LAMTOR5, YBX1, KDM6A, GAGE12F, RAP1GDS1, TBC1D4, RPAIN, ANKRD10, SOS1, UNC5B, BLMH, TFAM, ZNF266, RPS10, TXNL4A, B4GALNT4, NDUFA9, MNT, APOO, PRKAR2A, TPD52L2, RPL11, ARFGAP3, LRRC14, PTEN, BAG1, XBP1, OXA1L, MFSD12, NUFIP2, CS, ESRP2, FUT8, NACA, TPD52L1, GNAZ, OPLAH, BIRC7, VAPA, BDH1, RUVBL1, TMEM135, GAGE12D, EIF2S3, SULT4A1, ALX4, GBA2, HES2, NGDN, HNRNPD, CFAP298, TINCR, TAB3, MRPL19, DHRS11, U2SURP, DDX21, EXOC5, SMIM30, TMEM185A, DDX10, MTFP1, MRPL11, EGLN3, CARM1, SERF1A, PC, VARS1, CDC42EP1, TLCD2, EPRS1, CEP152, FKBP4, TMEM81, VPS36, FASN, ACYP2, ARSK, CEP68, IFT80, PIMREG, TGIF1, PPP4R2, KIF1B, HEXB, PPM1L, ADGRG3, CCDC43, PPP2R3C, MCRIP2, REEP1, ABCD3, CSNK1G3, MTIF3, KIAA0930, SUZ12, ILF3, FBL, MYBBP1A, ORMDL2, CHD1, TOPBP1, SNX2, PIGL, YEATS4, CPSF6, INF2, HNRNPH2, MOB3B, RCC2, GREB1L, TMA16, PNKP, IRX5, FOXI1, UBXN1, SLC33A2, BRD7, IFT122, BORA, MEF2C, SHPK, B9D1, SLC25A36, TFIP11, NDUFA6, RASA2, DHDDS, LRBA, TSPAN13, EXPH5, RDH11, OSBP2, C21orf91, TOMM22, HES7, CDKN2B, GPT, ZFAND5, PHACTR4, HBA1, BCLAF3, NR1H3, DKC1, SRP19, ATP5F1E, ENO3, PPM1H, SDHAF3, PUS1, GAGE12I, ALDOC, SERPINF1, H3-3A, PTPN11, UTP20, EXOC3L4, PSMG4, RCL1, IPO4, UBA1, SMIM15, BORCS5, GLB1, CHEK1, EPG5, LMAN2L, ZNF248, GFM1, CBY1, KICS2, NFYC, TMED10, TSPYL2, AP1G1, UPF3A, CENPM, KLRC3, MSMO1, MIEF1, IMPDH2, PAPOLG, ACSL1, EIF3B, MTOR, RUFY3, ADAMTSL4, AP1M2, GPHRA, CLCNKB, GJC2, IRX3, GRAMD1A, NDUFAF1, MOSPD2, GRHL1, RSRC1, RABL6, MTARC1, ASB13, PTOV1, PIK3C2A, CBR4, CLSPN, BMAL1, PFDN4, ESD, SPECC1, SDF2L1, ACYP1, PSMB2, SCRIB, CEBPA, RBM19, ROGDI, CSTB, FNBP4, ERG28, FAM162A, KRT81, ZFAND1, CEP83, PRAF2, IDE, BAG2, NLGN2, SPPL2B, AKIP1, HIVEP1, QRICH1, EIF4B, PALMD, NTHL1, ITGB2, GAPDH, SLC25A23, PRRT1, DDX39B, CKB, TPI1, POU2F1, IL17RE, GYS1, ZNF326, CWC27, ENO1, HAGHL, MLH1, LONRF1, PPP2R5E, FBXO33, ANK3, ARHGAP5, PICALM, CCDC34, KIF5B, CPLX1, CASP9, CRYZ, TMEM107, UGT1A6, DLG3, HYAL1, OCIAD1, LGR4, PYGO1, APRT, RNF168, UCHL5, CA2, SP1, BPTF, SPATA24, C11orf71, SOX2, ABCC5, AKR1A1, ARRDC3, SREBF1, PLA2G12A, CINP, TSC22D3, TARS3, SIK1, EGFLAM, BRCA1, FERMT2, NCEH1, HSPBP1, EFR3B, PARD6B, MTERF2, S100A3, ODC1, PLPP3, GSTM3, MAD2L1BP, AFG3L2, DDX6, ZSWIM9, TNIK, PPP1R2, SSH2, ABCG2, NFIA, GAGE12E, OGDHL, OGT, KDM5C, NLN, NOP2, PACRGL, RMND5A, CIAO2A, PHEX, PAN3, CTXN1, RPRD1A, SLC25A1, POP5, CMTM4, PIK3R4, BRWD1, ATP2C1, MAGOHB, MANF, CITED2, ADGRG1, AARS1, XRCC6, TBC1D31, TSHZ2, CCDC125, GNAL, CSTF1, LZTFL1, NEMF, ACTR6, STEAP4, NADK2, NAA15, C5orf34, RBM47, RHOD, WRAP73, PITX1, DNMT3L, SSR3, RAD21, FDPS, COQ4, COX10, HACD2, CHAMP1, TIA1, E2F3, LDB3, NLRC5, PRPSAP2, CSE1L, ARID5B, SHLD2, LSM12, OPA1, MTG2, FCHO1, VIRMA, FADS1, RFXAP, MUC1, KCNK5, CHST11, EIF3K, GRINA, USP4, OXCT1, PRDX3, MRRF, CBS, TSSC4, PRKAG2, FAM216A, UBAC2, APOC1, ALDH5A1, GOLIM4, ZNF24, CNDP2, MRPL2, LGMN, LIPE, HNRNPA2B1, MRE11, RIOX2, RAB3D, ASCC3, ANXA11, SLIRP, SCO1, PDE4D, SCFD1, CKMT1A, RTN4RL1, FPGT, ESF1, GAGE12H, NMD3, SPINT1, APOC3, VTN, HDIP1, DMKN, GAGE2C, MACF1, MRPL3, HSD17B8, RPS5, SLCO1B3, NOL7, VEGFA, ZNF584, BTAF1, MZF1, KTN1, ARL15, USO1, PPP4R3B, EXOSC5, HMGCS1, RFESD, IREB2, PNMT, RBIS, ELOVL6, RPL14, ACACA, PUM3, GTF3C2, DPM3, JARID2, SLC38A1, VWA7, EP300, MYBPC2, SLC27A5, JADE3, VCF2, COQ8B, MGAT3, CLPX, DROSHA, SLFN11, UNKL, HMGCR, CEP70, CEP57, SLC25A4, MNMIP1, CASK, POLG2, SMIM20, RBM45, RBBP6, POLE2, ACAT1, SETD5, P2RX5, SLC12A3, PTMS, PMPCB, DCP2, RNF223, MAN2C1, CRACDL, PDE5A, NHERF1, HOXC4, COPS3, TRIM28, PPA2, CDK16, TCERG1, IGF2BP2, GAGE2D, PEX13, SERF1B, YARS1, EIF4G3, SLCO2A1, USP2, NBEAL2, HSPA4L, MATR3, SPINK4, DBT, TENT5A, MSH2, CARS1, NUCKS1, CCDC138, RPS15, ADARB1, MAZ, CDKN2AIP, KLC4, EIF3D, ATF7, KDM1B, PQBP1, TNS4, TRIM54, BMS1, TERF1, UQCRC2, BGN, COMMD2, TIMM9, MCAT, PET117, LONP1, CCDC51, ST6GAL1, DRC10, SMCHD1, ISL2, OSBPL9, PPFIBP2, BORCS8-MEF2B, GNL3L, SACK1A, PPP1R12A, DTX4, SH3D19, GRIN2D, MPZL2, COBL, TMEM161A, EHMT1, LYRM4, HSPA4, SNTB2, PNPLA3, UBQLN2, DCUN1D5, DHX33, DDX1, ADAT2, LNP1, MTDH, RABEP1, ALG8, MIPEP, TGIF2, MCF2L, HMGN5, UBR5, PDZK1, TMEM216, TCF20, YY1AP1, IARS2, SAMM50, PTP4A1, INHBE, FSTL3, MAP3K21, SRSF11, APOOL, UHRF1, MVD, MACROD1, NEIL2, TFCP2, RPAP3, GAGE12C, MRM1, DERA, RPF2, NCBP2, PIAS2, PHYHIP, CLDND2, SLC33A1, TNIP1, TTC3, SELPLG
